Source: Rummagene, which extracts columns of genes from supplementary tables. Genes are given as human symbols even where the study used another organism, and not in the table's order.

Genes (10): TP53, TET2, TSC1, RNF43, ATM, MYH11, POLE, COL2A1, ZFHX3, IKBKB
Column: 12885_2020_7653_MOESM1_ESM.xlsx-TableS3-Table_S3_Candidate_variants_of_cancer-related_genes_identified_in_the_peripheral_blood_of_the_study_patient
Caption: polymerase (Takara, Kusatsu, Japan) followed by direct sequencing with the primers listed in Table S**1**  Additional file 1: Table S1. PCR primers used in this study. Table S2. BM-1-specific candidate variants of cancer-related genes analyzed by Mutect2. Table S3. Candidate variants of cancer-related genes identified in the PB of the study patient

Paper: PMC7693501
